Source: Rummagene, which extracts columns of genes from supplementary tables. Genes are given as human symbols even where the study used another organism, and not in the table's order.

Genes (25): CASP4, CDC42EP1, DDOST, FOXC1, GNA15, GPM6B, IFI35, IFI44, LONRF1, MECP2, MIB1, MRPL9, N4BP2L1, OAS2, PHGDH, RARG, RFK, S100A9, SOSTDC1, STAT3, SYNCRIP, TMX1, VKORC1, WASHC4, ZNF207
Column: AN20758251-03-125.nxml--Gene
Caption: Forty-nine genes were selected for the further analysis and are shown in **table 4**  The list of genes common for pathogenesis of psoriasis and Crohn's diseaseCBX3UGT1A6DEGS1PSME2TRAK2DNAJC7CSNK1DTRIM22IRF9UBE2L6ETS2QPCTSFPQUGT1A4H2AFYHMGN1CTSCSERPINB5IER2S100A8ARMETFGFR2RBPMSJUNB

Genes (24): CBX3, CSNK1D, CTSC, DEGS1, DNAJC7, ETS2, FGFR2, HMGN1, IER2, IRF9, JUNB, MACROH2A1, MANF, PSME2, QPCT, RBPMS, S100A8, SERPINB5, SFPQ, TRAK2, TRIM22, UBE2L6, UGT1A4, UGT1A6
Column: AN20758251-03-125.nxml--Gene_1

Paper: PMC3347524
